Gene lists read by software from the paper's tables and supplementary files (Rummagene). Names were converted to human gene symbols, whatever the organism studied; row order is not kept.

Genes (138): ACOT13 ADAMTSL2 ADARB2 ADCY8 ADGRE1 ADGRE2 ADK ANO2 ANO9 ARHGEF3 ARIH2 ART3 ATP13A4 ATP6V0A4 BACH2 BAZ2A BCL11A BRI3 BSND BTAF1 CACNA1C CAMK1D CAND2 CAP1 CAPN2 CBL CCDC63 CDCP1 CDH23 CDHR3 CELF5 CFAP276 CFAP90 CFAP96 CGAS CHST13 CNST COL22A1 COL23A1 COL24A1 COL25A1 COL4A2 COL5A1 CPNE4 CTNNA2 CTNNA3 CTNND2 DLGAP1 DOCK3 DPP6 EGFR ENPP3 EPHA6 EVC2 FARS2 FBXO7 FOXO3 GALM GALNT13 GIGYF2 GMDS GNA14 GPR55 GRM7 HLA-DRB5 HP1BP3 HSDL2 ICA1L INPP4B INPP5D ITPR2 JAKMIP3 LDLRAD3 LRBA LRP2 MAGI2 MAN2B2 MANEA MARK2 MBNL2 MEMO1 MUC13 MYO7A NAV2 NBAS NEB NECTIN1 NKAIN2 NRG1 NUP160 OPCML OPRL1 PALLD PARL PDZD2 PHOSPHO2-KLHL23 PPP2R2C PPP3R1 PRKAR1B PRR5L PTCRA PTK2 PTPN9 PTPRG PTPRN2 PXT1 RABGAP1L RBMS2 RER1 SCFD2 SEC62 SHC3 SLC1A2 SLC22A2 SLC2A5 SLC2A9 SLC35A1 SLC9A1 SMYD3 SPEF2 SRRM4 ST18 STXBP1 SYN2 TAFA1 TNS1 TRABD2B TSNARE1 TWIST2 TYW1 VGLL4 WDR25 WDR70 ZBED8L ZDHHC17 ZNF331 ZNF732 ZZZ3
Column: ncomms4756-s3.xlsx-Quality_breakpoints-Unnamed_1
Caption: Supplementary Data 2The locations of putative translocation breakpoints within exons across the discovery samples

Genes (144): AARS1 ADAMTSL3 ADGRB1 ATM ATRNL1 ATXN7L1 BANK1 BCDIN3D BICD1 BMPR1B BPIFB1 BRCA1 BTBD7 C3 CACNG2 CASK CCDC63 CD5 CDH23 CDH4 CELF5 CELSR1 CFAP77 CLEC17A CNTNAP2 CRTC1 CTNNA3 DEFB124 DIP2C DLG5 DLGAP4 DMD DNAH17 DNM2 DNMT3L DPP6 DSC1 DSCAM DUS3L EDEM2 ELAVL3 ERG ETFBKMT EZH1 FARS2 FKRP FOXP2 FSCN2 FSIP1 GABBR2 GAL3ST2 GALNT17 GLB1L3 GLRA2 GNA14 GOPC GRHL2 HLA-B HLA-DRB5 HS3ST2 HSD17B14 HSPBP1 INSR ITFG2 JAKMIP3 JMY KCNJ6 KDM4C KIAA1217 KRT86 LIMK2 LRFN5 LRP1 LUZP2 MED14 MID2 MSANTD3-TMEFF1 MYO1D MYO9A NECTIN1 NF1 NLRP12 NSDHL NSMCE2 NTF3 NXPH1 OPCML PCNX1 PDGFD PEX5 PHACTR3 PHF21B PIK3R6 PITPNC1 PLAUR PLCB1 PPP3CA PRDM15 PTCRA PTPN9 RAD51B RALGAPA2 RANBP10 RAPGEFL1 RBMS2 RHOF RNF152 RNF213 RPS20 SACK1E SACK1F SAMD14 SATL1 SCN8A SEMA3A SEMA4D SLA2 SLC1A2 SLC26A7 SLC38A10 SNRNP70 SPATA3 SRSF5 STAT6 SUCLA2 SVOPL SYK SYN3 SYNDIG1 SYNE3 TMPRSS9 TRAF6 TRMO TSC22D1 TSHZ2 TTC28 UQCR10 VSTM2L WDR25 ZNF440 ZNF536 ZNF630 ZNF700 ZNFX1
Column: ncomms4756-s3.xlsx-Quality_breakpoints-Unnamed_5
Caption: Supplementary Data 2The locations of putative translocation breakpoints within exons across the discovery samples

Genes (11): B3GNT9 CDKN1A CDKN2A FAT1 FGFR3 FMN1 KDM6A PIEZO2 STAG2 TP53 TSC1
Column: ncomms4756.pdf-3-FGFR3

Paper: PMC4010643
